Paper: PMC11048945
Gene lists read by software from the paper's tables and supplementary files (Rummagene). Names were converted to human gene symbols, whatever the organism studied; row order is not kept.

Column: gels-10-00265.nxml-Table_1-Formulation
Genes (6): F8 ATP5PF F3 F7 F5 F2
